Source: Rummagene, which extracts columns of genes from supplementary tables. Genes are given as human symbols even where the study used another organism, and not in the table's order.

Genes (8): KCNQ1, HNF1B, HHEX, IGF2BP2, WFS1, SLC30A8, FTO, CDKAL1
Column: 1471-2350-11-81.nxml--Genes; 1471-2350-11-81.nxml--Gene; 1471-2350-11-81-S1.DOC-0-genes; 1471-2350-11-81-S1.DOC-1-Gene
Caption: between HHEX, IGF2BP2, TCF2, and FTO with T2D, the low MAF of WFS1-rs6446482 and FTO-rs80501**3**  Meta-analysis for SNPs at nine genetic loci in the Chinese Han population living in ChinaCDKN2A/BSLC30A8CDKAL1KCNQ1WFS1HHEXTCF2IGF2BP2FTO

Paper: PMC2896346
